Source: Rummagene, which extracts columns of genes from supplementary tables. Genes are given as human symbols even where the study used another organism, and not in the table's order.

Genes (5): FILIP1L, ADCY5, SLC25A2, LMOD3, CFAP44
Column: v1.xml-Table_2-Gene

Paper: PMC3508680
